Source: Rummagene, which extracts columns of genes from supplementary tables. Genes are given as human symbols even where the study used another organism, and not in the table's order.

Genes (7): ABCC8, CLTRN, FFAR1, GLP1R, LAT, SLC18A2, SLC2A1
Column: v1.xml-Table_1-Target

Paper: PMC6686871
